Paper: PMC4472122
Source: Rummagene, which extracts columns of genes from supplementary tables. Genes are given as human symbols even where the study used another organism, and not in the table's order.

Column: boneres20143.nxml--FGFs_FGFRs
Caption: in perichondrium, prehypertrophic and hypertrophic chondrocytes.9,11,12 FGFR1 is also expressed in osteoblasts and osteocytes (**Table 1**)  The expression patterns of FGFs/FGFRs during skeleton development.2,7,11,31,46,60,161,162,204,262,263FGF2FGF4FGF7FGF8FGF9FGF10FGF18FGF21FGF23FGFR1FGFR2FGFR3FGFR4
Genes (13): FGFR2, FGF9, FGFR1, FGF4, FGFR3, FGF23, FGF18, FGF10, FGF8, FGF7, FGF21, FGF2, FGFR4
